Paper: PMC10929117
Gene lists read by software from the paper's tables and supplementary files (Rummagene). Names were converted to human gene symbols, whatever the organism studied; row order is not kept.

Column: 12915_2024_1846_MOESM1_ESM.pdf-51-T2EC_MEMORY_GENES
Genes (44): ACTB ATP5MC3 ATP6V0C B2M CCNG1 CD99 CLTA DHRS7 EEF1A1 ESF1 GAPDH H2AZ1 HBA1 HMGB2 HSP90AA1 ID2 KPNA2 LBR LDHA LY6E MLANA MRPS28 MT-ATP6 MT-ND2 PLK1 PPIA RHAG RPL13 RPL22L1 RPL37 RPS23 RTF2 SAT1 SEMA5A SH3BGRL3 SMC2 SOD1 SPARC TFRC TPD52 TPX2 TUBA1B UBA52 UBE2I

Column: 12915_2024_1846_MOESM1_ESM.pdf-52-CD34_MEMORY_GENES; 12915_2024_1846_MOESM1_ESM.pdf-52-Unnamed_0
Genes (10): ACTB BCAT1 CD38 CD74 ERG GATA1 HK1 KIT PROM1 RTCB
